Paper: PMC8752237
Gene lists read by software from the paper's tables and supplementary files (Rummagene). Names were converted to human gene symbols, whatever the organism studied; row order is not kept.

Column: OMCL2022-4328116.nxml--List_of_genes
Caption: from Applied Biosystems® 7500 FAST (CA, USA). The sources of primers were listed in **Table 1**  Shown the list of primers used for qRT-PCR and RT-PCR gene profilesGADD45BGADD45GPARP1Tp53ATMOGG1OXER1SCCA1MSH2BRCA1DDB1XRCC1ERCC1ERCC2GAPDHNF-κBp65γH2AX
Genes (13): ATM, BRCA1, DDB1, ERCC1, ERCC2, GADD45B, GADD45G, GAPDH, MSH2, OGG1, OXER1, PARP1, XRCC1
